Paper: PMC12343519
Gene lists read by software from the paper's tables and supplementary files (Rummagene). Names were converted to human gene symbols, whatever the organism studied; row order is not kept.

Column: fimmu-16-1583597.nxml-Table_1-B7_family_ligand
Genes (10): CD276, CD28, CD80, CD86, CTLA4, HHLA2, ICOSLG, NCR3LG1, PDCD1LG2, VTCN1

Column: fimmu-16-1583597.nxml-Table_1-Ligand_alias
Genes (10): CD274, CD276, CD80, CD86, HHLA2, ICOSLG, NCR3LG1, PDCD1LG2, VSIR, VTCN1

Column: fimmu-16-1583597.nxml-Table_1-Putative_receptors
Genes (7): CTLA4, HLA-F, ICOS, NCR3, NGFR, PDCD1, TREML2
